Paper: PMC4090071
Gene lists read by software from the paper's tables and supplementary files (Rummagene). Names were converted to human gene symbols, whatever the organism studied; row order is not kept.

Column: pone.0101673.s009.xlsx-Brassica_map_with_DArT-Unnamed_121
Caption: a total of 17,420 polymorphisms. These markers were distributed on all 19 linkage groups (**Table S2**)  Salient features of the genetic linkage map of a DH population from BLN2762/Surpass400. (XLSX)  Click here for additional data file
Genes (7): C2, C3, C4A, C5, C6, C7, C9
